Source: Rummagene, which extracts columns of genes from supplementary tables. Genes are given as human symbols even where the study used another organism, and not in the table's order.

Genes (15): STAU2, ORC2, SIN3A, DNAJB1, ZC3H4, PRKAG2, RRP7A, LIMK1, RABL6, RAD51, ATRX, BRWD1, UBR5, RASAL2, ZMYM4
Column: 13046_2019_1290_MOESM5_ESM.docx-0-Unnamed_0
Caption: To explore the molecular mechanisms of IPO**5**  Table S3. List of 15 IPO5 binding proteins with NLS sequence. (DOCX 20 kb)

Paper: PMC6617704
